Paper: PMC11891200
Gene lists read by software from the paper's tables and supplementary files (Rummagene). Names were converted to human gene symbols, whatever the organism studied; row order is not kept.

Column: Table1.xlsx-Sheet1-Gene_symbol
Genes (6): PLA2G2D, SPIB, GAPDH, P2RY6, SEL1L3, RBM47

Column: Table2.xlsx-Genes_in_the_turquoise_module-Symbol
Genes (159): HLA-DRB1, MICB, MMP9, BTK, NR1H2, NOX4, HMOX1, ANGPTL3, ADM2, HDGF, BPIFB6, NR1H4, ADRB1, ALB, AKT1, APOBEC3H, NR2F1, HLA-E, NCR1, MPO, BPI, ARAF, HSPA1A, HLA-DRB5, TNFSF10, BMP6, NPPC, AQP9, MX1, HNF4G, AGER, NFATC1, NCR3, GREM1, B2M, NRG2, AVPR2, GPI, NR4A3, NPY, TNFRSF4, BPIFA3, HLA-DMB, ANGPTL6, APOBEC3F, NOD2, MYDGF, APOBEC3C, NRTN, AGRP, ANGPT4, NMB, C3, AMELX, AEN, BPIFB1, BPIFA2, TNFSF13B, AR, TNFRSF25, NFKBIB, HLA-A, MR1, ANXA6, NR5A2, BPIFA1, MTNR1A, ADRB2, NR2E3, HLA-DQA1, HRAS, BMP1, HCK, NGFR, OAS1, HLA-DQA2, BPIFB3, APOH, NR1D1, HSP90AB1, GPR33, TNFSF13, ACVRL1, HNF4A, NFKBIE, BID, BPHL, NEO1, MICA, GZMB, GUCA2A, NRG4, GPR32, BMPR1B, HLA-DOA, GPR17, MDK, NCR2, TNFSF12, HCST, BPIFB2, GRN, HLA-G, HLA-C, TNFRSF8, NRG3, MSR1, APOBEC3G, AZU1, HLA-B, BMP10, NFKBIA, APOM, HLA-F, BST2, NOX3, NR4A1, BCL3, HLA-DMA, AMBN, ACKR1, NR1H3, HLA-DRA, HGF, A2M, AMHR2, HLA-DQB1, AVPR1B, APOD, MMP12, MIF, NENF, APOBEC3A, HSPA1B, AKT2, BACH2, TNFRSF9, TNFSF11, HLA-DOB, NR2F6, ADM, GRAP2, GRB2, TNFSF14, BMP2, HAMP, ACKR4, NFATC2, BLNK, HRG, NR2E1, MX2, NTS, NR5A1, MIA, HLA-DPB1, NR0B2, HLA-DPA1, ACTG1

Column: Table2.xlsx-Genes_in_the_turquoise_module-Unnamed_1
Genes (158): PDYN, TPM2, CCL19, CCR3, PLXNA3, PPY, IKBKG, TRH, OPRM1, OLR1, CCL4, CCL5, PIK3R2, OSGIN1, PIK3R5, PLCG2, HTR3A, PCSK1, CARD11, CD3E, CCL23, OBP2A, IFNA8, IFNL2, IFNGR2, PPP3R2, IFI30, TNFSF9, PIK3CD, CCR1, IAPP, PIK3CG, CCL2, CALR, C3AR1, CCL7, HTR3C, PLAUR, IGF1, PLXNA2, PAK1, TRIM22, PCSK2, CCL8, CCR7, HTR3B, IL12B, PPIA, IL10, CCR8, CBLB, PF4, TNFSF4, OPRD1, PPP4C, CCL3, CCR4, CCL4L1, OSM, OPRL1, IFNA6, PLXNB1, IKBKE, PML, CD247, TNFSF8, CD28, CALCR, CCL25, ICAM2, CD1D, PRDX2, CCL15, IFITM1, IL11RA, CCR5, IL10RB, CCL1, CCRL2, CCL13, OSMR, CCL18, IFNL3, CCL26, IL13, IL10RA, HSPA2, CCL24, CD1C, IL15, CD320, IFNG, IFIH1, HSPA6, ORM1, HTR3D, POMC, PDGFB, CD19, CCL21, ORM2, CD244, PPARD, TSHB, PF4V1, IL12A, PPARG, PLAU, PLA2G2A, IFNW1, ICOS, C5AR2, HTN1, CCR10, IL12RB1, IFNL1, CCR6, PPP3CC, IFNA21, CCL14, CCL17, CD14, CAMP, PMCH, CCL22, ICAM1, HTN3, CCL20, CD1E, CCL3L3, C5AR1, CCL16, PAK4, PRDX1, C8G, HTR3E, TOR2A, OASL, PLSCR1, CD3D, CCR9, PLXND1, CD209, OGFR, PDF, IFNB1, PNOC, CD22, CD1B, IFNLR1, PDCD1, TNFSF15, IDO1, TNFSF18, PLXNA4, CCK, IFNAR2, OSTN

Column: Table2.xlsx-Genes_in_the_turquoise_module-Unnamed_2
Genes (159): IL3RA, PTGDR, PSME2, PTGER1, PSMC4, CD40LG, IL21, PTAFR, RBP4, IL4R, REG1A, CXCL10, IL1R1, CR2, IL31, TSHR, PTGER4, PTPN6, PTK2B, IL23A, PTX3, PRKCG, PSMD4, IL17C, UTS2, PTGDR2, PTH, IL32, IL23R, CD3G, CD72, CRLF2, CIITA, CTSB, RAC2, PRLHR, IL22, CD74, TUBB3, CLEC4M, PSMD8, CST4, QRFP, REG3G, CTF1, CD4, UNC93B1, RARA, RBP5, IL31RA, PTGER3, IL7, CDK4, CSF1, IL18R1, PROC, IL1R2, PSMC3, PTGER2, CLCF1, IL5RA, CHIT1, UCN2, PRF1, CGB2, CX3CL1, CHP1, CSPG5, PRTN3, CD40, CSF3R, CXCL12, RBP1, PRLH, IL2RA, IL27RA, IL18, IL2, CRP, CTSS, PRKCQ, PTH2R, CGB7, IL17RA, IL15RA, CMTM3, IL24, CD8A, IL2RB, PTH2, CGB8, RASGRP1, IL33, CMKLR1, CSF2, UBXN1, RABEP2, CGB5, IL34, PROCR, PYY, CD48, CD8B, CD79A, CSH2, TXK, CD79B, IL25, CSF2RB, CD81, PTPRC, PROK2, CMTM2, PSME1, CELA1, IL17D, CX3CR1, CSF1R, CD86, IL3, CTSE, CMTM7, PRL, CD70, IL1B, CSHL1, CTSL, IL18RAP, IL22RA2, PTGFR, CETP, PSMC5, RAC3, PSMD3, IL27, IL6, TYROBP, IL2RG, CNTFR, PSMD13, RASGRP3, TYMP, IL16, CTLA4, CMTM5, CDH1, IL4, CXCL11, PTGDS, IL5, PSMB8, IL17B, CSK, PRKCB, IL26, IL17RC, COLEC12, TYK2, IL21R

Column: Table2.xlsx-Genes_in_the_turquoise_module-Unnamed_3
Genes (157): RLN2, RELA, SEMA4G, SEMA4C, RETN, DEFB125, CXCL9, KLRC4, DHX58, ESR1, CYLD, IRF1, CXCL5, DEFB128, DEFB113, VEGFC, CXCL16, SEMA6A, INSL3, INSL6, INPP5D, DEFB108B, SEMA6D, SCGB3A1, S100G, LBP, S100A1, DEFB123, JAG2, VIM, DEFB119, DLL4, CXCL13, DEFB126, VAV1, SEMA4A, IL7R, SDC4, RORA, DEFA4, VCAM1, ROBO2, KIR2DL3, VEGFB, SEMG1, DEFB103A, INHBE, SH3BP2, KLKB1, S100A3, LCK, SCT, KLRK1, S1PR1, RLN3, ENG, RSAD2, IRF5, CXCR6, KIR3DL2, SEMA3B, CYSLTR1, ITGB2, ISG20L2, KLRD1, KIR3DL1, CYBB, KIR2DL1, ESRRB, VDR, RETNLB, S100B, DEFA6, SEMA7A, IL9, KLRC3, S100A10, KIR3DL3, S100A13, LCN1, ROBO3, SLC10A2, ERAP1, SECTM1, ISG15, DEFB136, RIGI, CXCR3, ITK, ISG20, DKK1, IRF9, S100Z, CXCR4, DEFB110, SH2D1B, RORB, RNASE3, DEFB124, FABP3, DEFB127, SHC2, KCNH2, ITGAL, CYSLTR2, KLRC1, CXCL8, FAM3B, FABP2, KLRC2, DEFA5, S100A6, SERPINA3, RELB, CXCR5, LAT, ESR2, S100A5, DEFB115, RLN1, DEFB107A, KIR2DL4, SEMA4D, VIPR2, SEMA6B, DEFB134, ESRRA, SERPIND1, KNG1, DEFB118, DEFB135, DEFB129, CXCL2, RORC, DEFB121, IRF3, SH2D1A, RNASE2, EPPIN, SCTR, EBI3, RXFP1, RXRG, EDN1, ERAP2, IL9R, JAK2, CXCL3, VAV3, DEFB104B, IRF7, INS, DEFA3, VIP, VGF, DEFB116, JUN

Column: Table2.xlsx-Genes_in_the_turquoise_module-Unnamed_4
Genes (154): GHRL, FLT3LG, TNFRSF12A, SYK, GLP2R, LTA, GHRHR, TAPBP, MCHR1, LCN10, XCR1, LILRB3, GCGR, GNLY, TLR3, GFAP, SLC11A1, FGF21, TNFRSF18, LCN15, FCGRT, FGF9, STC1, TEC, GALR3, TNFRSF17, TMSB10, FGR, SOCS1, LECT2, TNF, LTBR, TACR1, FGA, FGF2, TNFRSF1A, GHRH, LGMN, FGFR4, SYTL1, FGF1, LMBR1L, TNFAIP3, SPAG11B, LPA, MC1R, GH1, TFR2, GPHA2, FGF3, MAP3K14, FCGR2B, THPO, FASLG, GMFG, LYN, GDF6, XCL1, GDNF, ZYX, LEFTY2, GALR2, FGF8, TNFRSF10D, FGF7, CRIPTO, LCP2, MCHR2, TAPBPL, SLC29A3, LCN12, FSHB, SLIT1, TMPRSS6, GDF10, TLR7, LGR6, FGF20, TNFRSF13C, GIP, TMSB4X, SOCS3, FPR1, TMSB4Y, MARCO, SSTR2, FCN2, LYZ, GDF7, TG, FCER1G, TNFRSF11A, GAL, GBP2, LTB, FSHR, GPER1, MC2R, LCNL1, FLT3, SOD1, SLC22A17, LCN8, THRA, GALP, LHB, TLR2, TNFRSF11B, TLR8, FCGR3B, MC3R, LCN6, GDF15, LRSAM1, FCGR3A, TNFRSF13B, FGF5, FYN, TNFRSF10C, FGF23, TNFRSF21, TNFRSF1B, LIFR, FOS, FAS, TMSB15B, LIF, TLR1, STAB2, ZAP70, FPR2, GCG, SORT1, VTN, STAT1, XCL2, FGF4, TLR4, TAP2, TAP1, SLC40A1, GIPR, LTF, MAPT, TGFB1, GH2, TNFRSF10A, TNFRSF10B, FGF6, GDF5, MAP3K8, MANF, TNC, GDF2
